Source: Rummagene, which extracts columns of genes from supplementary tables. Genes are given as human symbols even where the study used another organism, and not in the table's order.

Genes (203): NCOR2 TRAF3 FERMT3 CSF2RA FPR1 C2 DCLRE1C UNC93B1 TLR3 COLEC12 CD59 NHP2 TAPBP IKBKB NCF1 IKBKG MSH5 CD8A FCN3 MRE11 BLM BLNK CD3E NCF4 CD46 LIG1 TNFRSF1A CASP8 C8A ELANE CD3D LAMTOR2 GFI1 CD27 PLCG2 NBN TINF2 NKX2-5 C1QC AP3B1 LYST CEBPE C1S ACTB IL1RN RPSA TNFRSF13C MVK MASP1 CYBA IL10 CD70 CFH APOL1 NLRP12 MEFV PTPRC CD79B DKC1 IL17RA COLEC11 FOXP3 RFX5 ADA HAX1 NLRP3 WAS C8B XIAP IKZF1 DNMT3B MSN BLOC1S6 CR2 STAT5A NRAS IL7R STAT3 IRAK2 NFKBIA ICOS NOP10 FOXN1 LPIN2 CYBB IL12RB1 USB1 ZBTB24 COLEC10 VPS13B C1QA C4B IRF8 C5 RFXANK MBL2 C3 SMARCAL1 NHEJ1 DOCK8 LRBA SPINK5 CFI GATA2 TBK1 IRAK4 RFXAP FASLG STK4 TAP1 CD40LG RAC2 PRKDC CTSC TNFRSF13B IL10RB TBX1 CD40 UNC119 G6PC3 PNP SLC35C1 TERT CXCR4 PIGA UNC13D CD79A BTK LIG4 TICAM1 FAS RNF168 TAP2 IFNGR2 C1R MAGT1 ZAP70 AK2 STAT5B IL17F CIITA SH2D1A RAG2 TYK2 RHOH C9 C6 STAT1 SLC37A4 PIK3R1 RAB27A AIRE PMS2 IL2RA SERPING1 NOD2 ITCH CASP10 LRRC8A CARD11 CFP SP110 MASP2 PRKCD C7 ADAM17 CD74 TMC8 PRF1 IL2RG JAK3 C4A IGLL1 CFD NCF2 RAG1 LCK MS4A1 IL12B UNG TMC6 CARD9 ITK ATM WIPF1 IFNGR1 CD247 STX11 CD3G STXBP2 C1QB MCM4 CD81 ORAI1 PSTPIP1 CD19 ITGB2 AICDA IL10RA SBDS ISG15 IL36RN FADD
Column: pone.0133220.s005.docx-0-Gene
Caption: in the 2011 IUIS expert committee report was performed for the two index patients. (**S2 Table**)  Primary immunodeficiency genes sequenced.(DOCX)  Click here for additional data file

Genes (12): CD27 CD4 CR2 CD8A SELL CD5 IL7R CD19 PTPRC CD40 NCAM1 CD38
Column: pone.0133220.s004.docx-0-Name
Caption: blood was used to analyze lymphocyte subpopulations by multi-color flow cytometry using standard protocols. **S1 Table**  Monoclonal fluorophore conjugated antibodies for flow cytometry.(DOCX)  Click here for additional data file

Paper: PMC4506145
